Paper: PMC6514857
Source: Rummagene, which extracts columns of genes from supplementary tables. Genes are given as human symbols even where the study used another organism, and not in the table's order.

Column: 41388_2018_468_MOESM3_ESM.xls-q-value_OHT_vs_ICI_0_05-Gene_ID
Caption: shown by microarray analyses to be repressed more efficiently by the pure AE fulvestrant (ICI**1**)  Supplementary Table 1
Genes (158): ACAA2, ACHE, ADCY1, ADORA1, ADPRH, AGR2, AGR3, AHRR, AMER2, AMZ1, ARHGAP26, ARID5B, ARL3, ASCL1, ATP2C2, BTG2, C5AR2, C6orf141, CA12, CA2, CALCR, CAMK2N1, CBLB, CD22, CD44, CDCA7, CDH26, CELSR2, CISH, CSTA, CTSD, CYP26B1, DCDC2, DMRTA1, DOCK11, DSCAM, E2F1, EFHD1, ELOVL2, FKBP4, FOSL2, GFRA1, GLA, GPR132, GREB1, GRHL3, HEY2, HLA-DRB5, HR, HSPB8, IFITM10, IGF1R, IL1R1, INHBA, ITPRID2, KCNF1, KCNK5, KCNK6, KRT13, KRT15, KRT19, LMBR1, LOC102724428, LONRF2, LOXL1, MANEAL, MCEE, MCM2, MCM6, MND1, MSMB, MTAP, MTHFD1, MUC16, MUC3A, MVK, MYB, MYBL1, MYBL2, MYC, N4BP3, NBPF10, NDRG1, NKAIN1, NME1, NOL6, NPNT, NPY1R, NRK, ORC1, PCDH9, PCNA, PCP4, PGCKA1, PGLYRP2, PHLDA1, PLAC1, PLEKHF2, PLIN2, PODXL, PPFIA4, PSCA, PSG9, PTGES, PTHLH, RAB31, RAB37, RAMP3, RAP1GAP, RAPGEFL1, RARA, RASGRP1, RASSF2, RBM24, RBP7, RERG, RET, RIMS4, RLN2, RNF144B, RNF150, RNF223, RRM2, S1PR3, SERHL2, SERPINA1, SFXN2, SLBP, SLC1A2, SLC26A2, SLC31A2, SLC35A1, SLC47A1, SLC4A10, SLC6A14, SLC7A5, SLFN5, SNX24, ST8SIA4, STARD10, STC1, STC2, SYTL5, THSD4, TLN2, TMEM120B, TMEM164, TMEM64, TP53INP1, TPD52L1, TPM1, TRAF3IP2, TSC22D3, TTC39A, UHRF1, UPK1A, WDR76, XBP1

Column: 41388_2018_468_MOESM3_ESM.xls-q-value_OHT_vs_ICI_0_05-Gene_Name
Caption: shown by microarray analyses to be repressed more efficiently by the pure AE fulvestrant (ICI**1**)  Supplementary Table 1
Genes (157): ACAA2, ACHE, ADCY1, ADORA1, ADPRH, AGR2, AGR3, AHRR, AMER2, AMZ1, ARHGAP26, ARID5B, ARL3, ASCL1, ATP2C2, BTG2, C5AR2, C6orf141, CA12, CA2, CALCR, CAMK2N1, CBLB, CD22, CD44, CDCA7, CDH26, CELSR2, CISH, CSTA, CTSD, CYP26B1, DCDC2, DMRTA1, DOCK11, DSCAM, E2F1, EFHD1, ELOVL2, FKBP4, FOSL2, GFRA1, GLA, GPR132, GREB1, GRHL3, HEY2, HLA-DRB5, HR, HSPB8, IFITM10, IGF1R, IL1R1, INHBA, ITPRID2, KCNF1, KCNK5, KCNK6, KRT13, KRT15, KRT19, LMBR1, LONRF2, LOXL1, MANEAL, MCEE, MCM2, MCM6, MND1, MSMB, MTAP, MTHFD1, MUC16, MUC3A, MVK, MYB, MYBL1, MYBL2, MYC, N4BP3, NBPF10, NDRG1, NKAIN1, NME1, NOL6, NPNT, NPY1R, NRK, ORC1, PCDH9, PCNA, PCP4, PGCKA1, PGLYRP2, PHLDA1, PLAC1, PLEKHF2, PLIN2, PODXL, PPFIA4, PSCA, PSG9, PTGES, PTHLH, RAB31, RAB37, RAMP3, RAP1GAP, RAPGEFL1, RARA, RASGRP1, RASSF2, RBM24, RBP7, RERG, RET, RIMS4, RLN2, RNF144B, RNF150, RNF223, RRM2, S1PR3, SERHL2, SERPINA1, SFXN2, SLBP, SLC1A2, SLC26A2, SLC31A2, SLC35A1, SLC47A1, SLC4A10, SLC6A14, SLC7A5, SLFN5, SNX24, ST8SIA4, STARD10, STC1, STC2, SYTL5, THSD4, TLN2, TMEM120B, TMEM164, TMEM64, TP53INP1, TPD52L1, TPM1, TRAF3IP2, TSC22D3, TTC39A, UHRF1, UPK1A, WDR76, XBP1
